Gene lists read by software from the paper's tables and supplementary files (Rummagene). Names were converted to human gene symbols, whatever the organism studied; row order is not kept.

Genes (6): GAPDH, CARD10, CARD11, CARD9, NOD2, CARD14
Column: 12950_2018_Article_189.nxml--GENE
Caption: quantification of target genes was conducted using the LightCycler software 4.1, according to the **2**  Primers designs used for Real Time Polymerase Chain Reaction (RT-PCR)CARD9CARD10CARD11CARD14CARD15GAPDH

Paper: PMC6042317
